Paper: PMC9313083
Gene lists read by software from the paper's tables and supplementary files (Rummagene). Names were converted to human gene symbols, whatever the organism studied; row order is not kept.

Column: biology-11-01082.nxml--Transcription_Factors_TFs
Caption: between the different types of cancer and six winning TFs unique to lung cancer (**Table 2**)  List of winning transcription factors in common among the three types of cancer and unique to lung cancer. Number of deregulated lung cancer, breast cancer, and leukemia datasetsZBTB16KLF4TAL1FOXM1BZW2HLFGPRASP1MNDAPKNOX2TFAP2CSOX4EGR1FOSBSOX17EPAS1KLF2ID4MEIS1MYBL2NR2F1DLX5TBX5NR4A3ID2ETV4SOX12TCF3RORAFOXF1HOXC6RFX2GATA6RARAPAX9
Genes (34): NR2F1, FOSB, PAX9, RORA, FOXF1, SOX17, KLF2, BZW2, GPRASP1, TFAP2C, EGR1, TAL1, RFX2, ETV4, SOX4, TCF3, ID2, ID4, TBX5, RARA, EPAS1, ZBTB16, PKNOX2, MYBL2, FOXM1, GATA6, NR4A3, HOXC6, KLF4, SOX12, HLF, MNDA, DLX5, MEIS1
